Paper: PMC7648960
Gene lists read by software from the paper's tables and supplementary files (Rummagene). Names were converted to human gene symbols, whatever the organism studied; row order is not kept.

Column: 12967_2020_2597_MOESM18_ESM.xlsx-david-ID
Caption: Genetic Association Database (GAD) [26]. The detailed results could be found in Additional file **18**  Additional file 18: Table S10. Functional Annotation of genes: This table shows the functional annotation of malignancy specific genes
Genes (54): C6orf47 NDC80 CCNB2 SMIM24 ABCG2 POSTN CCL24 PLEKHA2 FAM111B ANO1 LAMA3 B2M CPA1 NQO1 MYOF SEMA3C CDC6 OTC RUMY4 SLC6A14 C7 C17orf78 DLGAP5 KIF4A SPP1 HPGD CKAP2 RAD51AP1 ACSL5 GPA33 TPX2 VSIG1 TMC7 GBP1 SLC44A4 LRRC66 IL2RG SLC5A1 GDA CYP2C18 CLRN3 NAPEPLD OSBPL3 CDCA7 CENPE RESF1 GUCY2C FOXM1 MED27 LGR5 REG1B SERPINB5 ADAM28 ASPM

Column: 12967_2020_Article_2597.nxml--Gene
Caption: the biomarker potential of the validated coding gene signatures for pancreatic malignancy using datasets GSE6**2**  ROC parametersCDCA7SpecificityAUROCDLGAP5FOXM1OSBPL3TPX2CDCA7 + DLGAP5 + FOXM1 + TPX2 + OSBPL3
Genes (5): OSBPL3 TPX2 CDCA7 FOXM1 DLGAP5

Column: 12967_2020_2597_MOESM12_ESM.xlsx-Sheet1-Gene_Symbol
Caption: from these three comparisons are given as Additional file 11: Table S4, Additional file **12**  Additional file 12: Table S5. Coding DEGs-CP vs. N: This table shows the list of coding DEGs in Chronic Pancreatitis tissues as compared to Normal tissues
Genes (186): DUSP4 BACE1 BACE2 MTCH2 BCAT1 YIPF6 MGAT4A RNF38 PON3 ENPP5 MT1HL1 NRAS PRPF40A PTF1A PPP4R1 UFM1 SCYL2 ERRFI1 FOXP2 CA12 TPSD1 WDR43 BNIP3 MED23 NUCB2 MRPL50 SLC43A1 TM4SF1 ANKEF1 DXO ELL2 MTHFD2 PRPS2 SLC7A2 HEXB EEF2 SIK2 MAP2K4 C5 STT3A FGL1 FHIP1A OR2J2 CCNG1 RGS2 ESRRG ENPP1 EEF1G KLK1 SORBS2 FTL BTG2 MT1B GUCA1C NR5A2 ACP1 PSAT1 RDH10 CREB3L1 MUC15 ANKRD22 CBLL1 SH3YL1 MT1G PTGER4 ARL5B LETMD1 ODR4 MT1M PKP2 LPCAT3 RAB18 RPF2 MIMS2 UBL3 FYTTD1 LMO3 NEDD4L DNAJC3 TSPAN6 SLC16A10 GRPR SIDT2 H2BC12 B3GNT2 KLF10 SUPT6H EGF TMEM245 TRHDE ARF6 GNMT ADIPOR2 CSE1L PLTP GAREM1 DYM ARRB1 MT1X GJC3 SLC19A2 ATG2B SLC39A8 PDK4 CHRM3 UBE4A EIF2AK3 ALB ERP27 MT1A MGST1 MT1H DDX21 RASEF DEPP1 ACOX1 TRIB1 CPEB4 F8 SLC25A6 DEFB1 ARHGAP18 TC2N SLC31A1 COL1A2 SPX CFAP68 NAA16 PDZD8 PPP2R2D PLP2 MT1E ANPEP LPAR3 MBNL2 TFPI2 PPP2R1B KLF6 MT2A GDF15 SGK1 ZBTB20 FKBP5 KLHL15 IPMK KMT2A SLC39A6 NRG4 PM20D1 NLK OR2A7 SYCN TOM1L1 SLAIN2 GPHRA SLC25A5 TMEM184C CTH DMD PTP4A1 PDCD6IP ECI2 NOA1 TOB1 ZFAND5 LAMP2 DPEP1 HAT1 AMD1 ERN1 PLXNA2 RAB7A MT1F STC1 SRPRA GJC2 RDX SERINC3 LDLR TMEM131L ZBTB10 PHYH ATF6 COCH OR2A4 DCAF10

Column: 12967_2020_2597_MOESM11_ESM.xlsx-Sheet1-Gene_Symbol
Caption: (both coding and noncoding) resulting from these three comparisons are given as Additional file **11**  Additional file 11: Table S4. Coding DEGs-PC vs. N: This table shows the list of coding DEGs in Pancreatic cancer tissues as compared to Normal tissues
Genes (609): FUT3 TCEA3 NID1 KIF20B HERPUD1 KLF5 LGALS9 CENPE SYT13 SCGN SLC4A7 CTRB1 PLEK2 NUSAP1 SERPINI1 ITGB4 SLC1A2 BUB1 CKAP2 BRSK2 HHLA2 CCKBR ACSM3 PLEKHA2 DUSP1 GOLIM4 SI RGS2 ADAM9 ANKS4B CYP3A5 SOX4 COL1A2 CYP2C18 ADAMTSL3 RCC2 AQP1 CELA2A VTCN1 FABP2 MT1A CHPT1 NDC80 CDH11 SLC43A1 GC GUCY2C SACK1B ITGA2 ITPR3 HPGD CGNL1 NOS2 PBK AMBP ONECUT1 SGK1 SULT1B1 PAK3 PLS1 GRB14 RAD51AP1 MED27 KIF2C NTN4 ECT2 SPACA3 ARRB1 PM20D1 KCNE3 MSLN GALNT5 RARRES2 ACAT1 ATAD2 ALB PLEKHG1 MBOAT1 RACGAP1 AHR DNASE1 FANCI SLC7A2 ITPRID2 NQO1 ANPEP SLC5A1 DLGAP5 ACTB PSAT1 RALGPS2 AKR1B10 CEP55 ZNF462 MT1F SERPINA5 JADE1 NEK2 ERN1 CXCL12 JCHAIN ENPP1 KNTC1 ME1 ACADL GPSM2 BROX TOX GAPDH DEPP1 CATSPERB SLC35A3 GPHA2 INTS2 LAMC2 TC2N TTK ATOH1 NUCB2 OR2J2 ZBTB10 DDIT4 TMEM131L MUC13 CPA1 MT1X GAMT CXCL17 APOC3 SPP1 TRANK1 ANXA13 PAIP2B GIMAP4 ADAMDEC1 BNIP3 TRPV6 CCNA2 PLTP CDCA7 C17orf78 F8 BTG2 MBOAT2 ARHGAP42 FUT2 FLVCR1 SULF1 TMC5 PTF1A NRG4 AGR2 PMP22 SLC6A14 REG1A LPP EPC1 EPHX1 XBP1 CKS1B BRIP1 RUMY3 REG4 DMD HMGCS2 TAOK1 RBP1 FBXO32 ABAT TMT1B BHLHA15 GDA HSD11B2 MT1HL1 SLC6A6 ONECUT2 TMC7 REG1B TMEM168 ACAT2 GJC3 STIL SLC41A1 GPA33 CTSE CTH ERRFI1 SLC39A8 COL12A1 IGFBP2 TTR LPAR3 LRRC66 CEACAM6 IL22RA1 ARSL CKAP2L BRCA1 SFT2D2 SKIL ELL2 SLC1A1 SPINK1 CD38 KIF4A NUP155 PRSS3 CXCR4 CEMIP TFF1 RHOBTB3 KIF14 CYB5A MT1E SEMA3C LYZ WDHD1 PRDX4 ADAM28 SEC11C P4HB SIDT2 POC1B ELAPOR1 TPST2 EEF2 ZWILCH GCNT1 CTNND2 SYCN TRHDE ABHD17C ASPM SEL1L RUMY4 MKI67 NR5A2 IGH CCDC110 H2BC21 LDHB LTBP1 SLC3A1 PLK1 CTRC CLDN10 LAMA3 EPSTI1 UNC5C PLAC8 CENPF PLA2G4A SIK1 SPX MMP1 CD24 GATM PCDH18 IFI27 PLA2G1B OSBPL3 NUPR1 ANO1 CDC6 PEAK1 HOMER2 IGF1R SCD FAS GBP2 C2CD4B EXO1 EIF2AK3 ITGA11 RNASE1 NEDD4L SLC44A4 ARHGAP11A ITIH4 RAB3D IMPA2 ITLN1 CDS1 TRIM31 ADAMTS12 NUF2 PYGB ST6GALNAC1 TNFRSF11A RBPJL GBP4 CEMIP2 CELA3A GBP1 FCGBP EPPK1 PTPRS MYO1A AOX1 DES STK38 P2RX1 CTSK AQP8 ZDBF2 MCU MT1H H4C5 CLRN3 EPB41L4B BACE1 ANXA9 CASP8 MKNK1 PGA5 DTNA LCORL NOD2 HK2 VSIG1 GCG GP2 ETNK1 CLPS CDC25C SFRP5 SERINC5 CXCL14 GABRP STEAP1 DOP1B GAREM1 ECI2 ZBTB16 INSR LRRC19 LGALS4 TBX3 NDC1 C5 PRKCI CKS2 NRCAM SLC22A3 GEN1 CELA3B MUC12 IRAG2 SLC38A5 REG3G MMD PDGFD GBP3 ERP27 EFNB2 PANK3 FAM111B IAPP ACSL5 SEC23A CHAC1 COCH INTS7 CIP2A DDX60 APOBEC1 GPX2 GZMA CCNB1 TPX2 CERS6 AQP12B CBS SKP2 CELA2B FANCD2 MUC15 NIBAN1 VNN1 TFPI2 PLXNA2 CTRB2 AMY2A ATAD5 SLC4A4 SAMD9L CTRL KPNA2 KRT20 SLC35D1 STK4 MALL FERMT1 YWHAZ ANXA10 CYP2S1 LGR5 ABCG2 KIF15 CD68 TMEM97 SQLE MYLK DTL ESCO2 SLC7A7 UST CEACAM5 HLA-DRB1 MTMR11 PSMD6 CDK1 HEPH SORBS2 LMNB1 MYO1E GREM1 GCNT3 SERPINI2 FOXF2 DOCK11 DCDC2 SLC9A2 RAB31 MYOF GPT2 ELF4 KCNJ8 PNLIPRP1 TMED6 KIF18A MUC4 PSMD1 COL5A2 ALDH1L2 STMN1 SRPRA B2M CEL GSTA1 GRPR EPS8 SLAMF7 CCL24 RESF1 CD58 SERPINB5 TOP2A EDIL3 DUSP4 CPB1 AZGP1 SMC2 BRCA2 INHBA TUBA1B SKA3 SULT1E1 MT1M SCTR PLCB4 ESRRG GSDMB VDR EGF KCNJ16 SLFN13 GPR174 FER1L6 EEF1G SMC4 NSD3 PANK2 PKM DPT CES2 H2BC5 PARP4 CDH17 CCL18 KCNJ5 DGKH CPA2 BEX1 KSR1 ANXA11 C6 PIK3CG SERPINA3 CCNB2 CDKN3 SAMD9 C6orf47 IL2RG NCAPH PSEN1 OTC HELLS TOB1 TSPAN1 PGBD5 MT2A KCNJ15 FOXM1 KLK1 FGL2 BICC1 IL7R ADGRG7 LAMA4 SLPI PLN KIF23 RASA2 SST HEYL PRC1 NFE2L3 NAP1L1 GNMT CFTR CA12 PKHD1 DEFB1 H2BC14 F11 SLC30A2 TYMS TMPRSS4 NAPEPLD SLC12A2 FAM3B FGL1 CEACAM1 FOXP2 F5 GADD45B SERPING1 PDK4 PDIA2 KNL1 PNLIPRP2 PPARG ADGRG6 PNLIP C7 LGALS3 CPS1 ANLN EDNRA CLDN18 PPP2R2D SLC16A10 UGT2B15 CRACD VLDLR CAMK1D MMP14 SMIM24 AGMAT SLC16A4 S100A10 GABARAPL1 MCM6 DPP4 LRIG1 ADAMTS5 CLU TSPAN8 PCYT1A LMO3 BCAT1 KRT19 NFIC ERO1B THBS4 KLB MYH11 SFN GUCA1C H2BC17 CHRM3 PRR11 SLC16A12 MUC17 KIF1A CAMK2N1 LPCAT2 PABPC4 FXYD5 SLC39A5 RC3H2 CLIC1 EEIG2 SYTL2 MT1G SAMD5 DPEP1 SSR4 FAR2 AGR3 ENTPD3 HMGB1 GK5 POSTN EMB TM4SF20 NCAPG MYB

Column: 12967_2020_2597_MOESM13_ESM.xlsx-Sheet1-Gene_Symbol
Caption: given as Additional file 11: Table S4, Additional file 12: Table S5, Additional file **13**  Additional file 13: Table S6. Coding DEGs-PC vs. CP: This table shows the list of coding DEGs in Pancreatic cancer tissues as compared to Chronic Pancreatitis tissues
Genes (1010): SETX BEX1 ITGA2 AGMAT MDM2 MTTP ASCC3 TES PLN MRPL30 REPS2 ADAMDEC1 CYCS COX8A STMN1 SLC35A5 HMGCS2 UBE2G1 MBOAT2 PIGU PNPT1 AURKAIP1 MACC1 TPST2 RNF128 INTS7 NBEAL1 LEMD3 CENPN ABRAXAS2 BRCC3 GALNT3 ACBD5 CNST IFI27 ANKRD22 CYB5B IARS2 SCAF4 PSENEN H2BC5 MRPL50 NUF2 TMC5 FAM135A ARL14 ZWILCH FAR2 CXCL10 GPR174 CILK1 PURB TXLNG RDH10 PTPN12 CDC6 PTP4A1 LRRC40 ARF6 ABHD17C RBL1 CHML SRI NOP58 HNF4G CELA3B CEACAM5 EEIG2 ABCC4 PCSK5 GJC2 RCC2 ZNF654 GCLM OSBPL11 ADGRG7 SORL1 NUP205 CELA2B ATF6 TAOK1 NUPR1 GALNT5 KIF20B ROCK1 SEMA3C ACSL4 SLC7A7 PTGER1 KRT19 PARD6B GBP1 FGD6 SHANK1 KDM7A PNLIPRP1 BROX PRIM1 UGDH BLM FER1L6 NPAT IPMK SDC4 SLC25A40 PLA2G4A AKR1B10 DSC3 GCH1 RIOK3 RBPJ IQGAP3 H2BC12 KNTC1 OR2A7 LBR POLR2K VPS35 MYOF RAB11A DCAF7 PRKDC ARL6IP1 DOP1B DUSP4 NOX4 TAF2 USP6NL BUB3 EMP2 PTPN14 PON2 PNLIP RC3H2 AMBP MAP2K4 LDLR RAB18 DENND4C NCKAP1 CPA1 HLA-B PANK3 KCNJ16 EXPH5 CLOCK AZGP1 ENTPD5 PDIA2 NCEH1 COX6C ITLN1 PTMA CERS6 CTSC MBTPS2 RUMY3 USP38 WDR43 DENND1B NDC1 SUPT6H SULF1 GUCY2C SLC38A1 MRPS35 GTF2H3 DEFB1 ATP10B VIL1 HAUS2 CKS2 HEATR5A CTRL SLC25A13 OAT MGST1 ERO1A TTR ATP13A3 KIF1C HMGCR DSC2 RMC1 TRIM31 OSBPL8 GUF1 PKHD1 RAB7A BACE2 PBK KIF18A ITIH4 TMEM41B H2BC9 ADAMTS12 PIP5K1A ANXA10 GK5 BMPR1A WDR36 ELF4 MOSPD1 REG1B GCNT1 BRWD3 SENP1 PGM2 MET TXN ZKSCAN1 MYOCD LGMN HPGD UGT8 FBXO32 COIL CLU SMC6 CLPS ATP2A2 MYO5B RNF145 SLC2A12 SPINK1 NFE2L3 FTL PIP5K1B CDC25C MUC12 TPX2 PEAK1 USP24 CCL24 CSE1L AGL LPCAT3 DDX60 FAM111B GBP4 FOXM1 ROCK2 RBBP9 SERINC3 FRRS1 CSNK2A3 NIP7 MED1 PRKAR1A TLR3 KDELR3 CYP3A5 PCGF5 GPCPD1 ELK4 LDHA SLC35D1 CXCL17 CPSF2 GEN1 KIF15 GOLIM4 FABP2 KHSRP GNS MTDH PRRG4 VNN1 DPP4 CELA2A UBR1 GALNT1 SUSD3 ST6GALNAC1 PCNX4 HMGB3 CLDN7 KPNA3 BARD1 DCAF13 KNL1 ETNK1 KCNG3 CCL20 RACGAP1 ARHGAP42 MX1 SYCN PATL1 WASHC2C ANKRD50 HACD3 CDIN1 PRPF40A HDAC3 GK HOMER2 SMIM24 MAPK6 RAB5IF SERPINI2 PM20D1 COPG2 PRKCD LPIN2 FLVCR1 CEP55 ATF7IP ITPR3 DTL TYMS NUCB2 ZBTB41 USH1C SLC71A2 LMNB1 SOX4 FMOD PALB2 MYO1A SIL1 NUSAP1 DOCK7 TPMT CDK6 SLC16A4 CYP3A4 LMBRD2 TMEM87A HLA-DQB1 IL2RG SLC35A1 PLEKHG1 ANO1 UFM1 IDS FAT1 YWHAZ TNFRSF11A ZNF281 NEDD1 CPA2 ACSL5 HNRNPAB CD58 BAZ1A AQP12B PKM TAL1 LCORL POLD3 ATP2B1 SLC35A3 PLP2 MUC6 MUCL3 APOB SLC1A1 RHPN2 LMO7 GALNT7 MUC17 ATAD2 SLC4A7 SMCHD1 NUP153 CHM RAB21 CKAP2L HEATR1 RARRES2 NAA25 TMEM121 MAP3K2 PHAF1 SYTL2 CXCL9 SCYL2 VSIG1 FGL2 PLEKHA2 HK2 YES1 ME1 FAR1 P2RX1 UBA6 SLC4A4 CSNK2A2 CYP2C18 SPAST C6 KMT2A SOCS6 CEMIP FERMT1 BPNT2 PPARG CLIP1 CXCL14 BCL10 ARHGAP21 LPCAT2 DNM1L TJP2 GALC MS4A8 DARS2 NPC1 SLC25A24 RICTOR ONECUT1 SOHLH1 GSKIP CASP3 TNPO3 CCNA2 MAP4K5 LIMA1 HMMR RBPJL EMB MRPL47 RALGAPB ARL6IP6 HCN4 PSMA3 TMEM170A TMEM62 CTRB2 RFC5 LRRC1 SBF2 RIPK2 TUBA1B KCNE3 ANXA13 ATP7A H4C5 USP14 ZNF770 SACK1B GBP2 SYCE1L MELK FANCI PTF1A EIF2AK1 TMEM38B EXT1 H2BC21 LKAAEAR1 S100A10 SERPINA3 H2AC6 SKA3 RET TRMT10C DCAF17 SEC23IP EPSTI1 SAMD5 SOWAHC GNPDA2 ANLN RESF1 NUP107 CHRNA5 RAVER2 SF3B3 MUC13 ZNF280C SCD FUT3 TCF7L2 AGR3 TFPI LACTB2 DGKH CPB1 RNF43 ESCO2 PDE12 F5 DOCK11 TTK PPM1A KDELR2 FABP1 ZNF827 FLRT3 REG4 MED13 SPP1 KLF6 MYO1E CENPF NSUN2 SLC44A1 ANXA2 POLA1 NUDT21 WASHC5 GPR180 FANCD2 KRT8 PGAP1 SLFN13 GNA12 SKP2 RBM26 CDH17 ACSL3 AQP8 VKORC1L1 THOC1 MED27 HSPH1 DLGAP5 SLC9A2 SGMS2 CNOT2 NEMP1 GCG HHLA2 TBK1 LGALS4 ONECUT2 DPY19L4 BRCA1 MPC2 CES2 ATR GZMA DHX9 CEMIP2 ASAP2 REG1A EXOC8 SAE1 MASTL NCAPG BTBD1 ACSM3 RCOR1 SGPP2 RASA2 MRPS30 IRF6 CNOT1 KLF5 SERINC5 IREB2 UBE2T SRPK1 GNMT MED23 ADAM17 BMAL2 TM4SF1 BLZF1 DENND6A STK4 CYP2S1 ESCO1 NEK2 BCAT1 PUS7 SLC31A1 OXR1 TMEM138 ERP27 STK26 NQO1 GDA NET1 UTP15 ADAMTS5 POF1B CD55 DCAF10 RAB39A CSTF2T CBLL1 FAM120AOS RO60 FYB1 F11 CCNG2 APOOL NUP160 SAMD9L CD276 LIPH PARP4 EPPK1 MCU AMY2A PSME4 RC3H1 IRS2 SEH1L CKAP2 TMEM45B NECTIN3 CLRN3 AVL9 MKNK1 DLST MCM6 GALNT12 DNAJC13 MGAT5 SLC25A33 RELA NCAPD2 BZW2 CCNB2 MOB1A C1orf116 LGR5 H2BC17 PRELID3B PCNA RFWD3 SLC10A3 SEC23A DHH USP10 APEX1 CTRC RIMOC1 PRC1 TRIB3 G3BP1 MRPS10 MOCOS NIBAN1 LRRC31 POSTN LRCH3 UEVLD EGF TNFRSF10B NDRG3 HDGFL2 GPX2 PRPS1 FRK GCNT3 CEACAM1 KPNA1 VDR PAIP2B PRRC2C TSPAN1 MBOAT1 AURKA PROS1 PLCH1 NR2C2 SLC40A1 SASS6 CKAP5 CHMP1B MANEA ERO1B TMEM87B GPR183 METTL4 CHIC1 TMPRSS4 ADGRG6 PSEN1 ACTG1 ATP11B SNRPD1 CCL18 CASK PRSS3 CAST SLC11A2 NUP98 POC1B EFTUD2 OR2A4 MKI67 PDCD6IP REEP3 FAABTP UTP25 RBBP6 SNX6 BNIP3 AOX1 MSH2 YAE1 EMP1 MCM8 GBA3 DCTN5 SFT2D2 AGR2 RB1 TFRC LPP NAPG AQR CUX1 SQLE AP5M1 AP1G1 DSG2 C5orf22 CEP20 PGM2L1 SMC4 ADORA2B FARSB CRISP3 B4GALT5 SH3BGRL2 SLC6A14 LRP6 NIPA2 HLA-DQA1 GPHRA DSN1 ACTN1 NOL11 MTCH2 LMBR1 ADAM28 HMGB1 LDHB NDC80 GP2 TAGLN2 PCYT1A SNRPB2 PLCB4 BUB1 CFTR CEL KRT20 STIL DIAPH3 GATM TM9SF3 PM20D2 MALL SKA2 IL13RA1 OTC BRCA2 OSTF1 ACTB OSBPL3 BLTP3B FPR3 VRK1 H2BC14 ATP8B1 CENPK CXCR4 MME MAD2L1 TMEM33 RAB27B CDKN3 PSMC2 NOD2 CARMIL1 SCTR BACE1 PRMT3 MYO1D RUMY4 LAMC2 CENPE SLC30A7 APOBEC1 GPSM2 GABRP SLC9A6 PTH2 ITGB8 VDAC1 FAM91A1 CALU REG3G XPR1 LAMA3 C7 CCNB1 EFNB2 FMO5 ZDHHC20 NCAPG2 RPS18 ARL5B CKS1B MFHAS1 CSTF3 H2AC12 AGFG1 PIK3CA TOX DNAJC15 ADAM9 BCL2L15 B2M CXCL16 ABHD11 SLC44A4 KPNA2 RASGEF1B PRKCI XRCC2 MBNL3 DIS3 CYP51A1 CLDN18 DDX21 YIPF6 MINDY2 TM4SF20 COL12A1 SST CLDN10 SLC5A1 ZDHHC7 HES4 KDSR IFI6 APAF1 UBE2D1 ANKH LRRC19 RNASE1 CTSE ZDHHC13 NUP155 ADAT1 MMD C6orf47 GOLGA8A CIP2A CXADR LCLAT1 NR5A2 SMC2 HEPH LAMP2 TOX3 ETS2 SERPINB5 PPP2R5E KIF4A C17orf78 PSMD5 DRAM1 TMT1B MYB MCUB TMEM168 SAMSN1 DUSP23 SERPINA5 GAPDH RUNX3 SMG1 ATIC CCNE2 KLK1 NRAS SLC18A3 RBP1 ATP1B3 CEBPZOS PAK2 MBIP PNLIPRP2 ASPM PSMD1 PROSER1 VTA1 TAP2 PLA2G1B PRR11 GPD2 AGPS CDS1 KCTD9 CHURC1 TOR1AIP2 PLAC8 KDM6A INTS2 LGALS3 ATL2 TOPBP1 DOCK5 GGCT UTP20 IMPA1 CPS1 MECOM CDCA7 TMOD3 MRPL42 PSMB3 RASEF SEL1L TMEM135 CNEP1R1 STC1 GSK3B SLC7A11 ATAD5 GMCL1 ANKS4B KPNA4 KLHL28 LRRC66 NAP1L1 EXO1 PLS1 SELENOI ATP5MC3 ATP11C SLC12A2 ACAT2 CDK1 NSD3 ABCG2 EPS8 HSD17B2 MIMS2 ATP6AP2 ATP5F1B GPA33 PPP4R1 FRYL PANK2 PCDH18 MYL12A SFRP5 TMED6 ALB LRIF1 F2RL2 TOP2A EDIL3 DIAPH2 SAMD12 LRRCC1 CD68 USP9X RBM47 SEC24A KIF23 TMTC3 CELA3A RAD51AP1 CHPT1 GTF2A1 LTF BRIP1 PLEK2 HPS3 UBL4B TFDP1 SI MSMO1 GBP3 MEP1A ANGPT2 ECT2 STK38 ARHGAP11A ARFIP1 SLC27A2 PKP2 NCAPH HIPK2 KIF14 WDHD1 HCN2 ATE1 SAMD9 HMGCS1 TMC7 AGPAT5 DDX60L KIF5B SKIL EZR DNAJC3 TSPAN8 RALGPS2 SULT1B1 MED14 LRRC58 ZNF562 NAPEPLD TMEM184C CTRB1 ZNF107 ACTN4
